Paper: PMC10754286
Gene lists read by software from the paper's tables and supplementary files (Rummagene). Names were converted to human gene symbols, whatever the organism studied; row order is not kept.

Column: BST-51-2127.nxml--AaRS
Caption: of cellular aaRSs and SARS-CoV-2 proteins based on BioGrid repository are enumerated as in **Table 1**  Putative interactions between host aminoacyl-tRNA synthetases and SARS-CoV-2 proteins curated from the BioGrid database [143]AARS1CARS1DARS1EPRS1FARSAFARSBGARSHARS1IARS1KARS1/ KARS2LARS1MARS1NARS1QARS1RARS1SARS1TARS1VARS1WARS1YARS1AARS2CARS2DARS2EARS2FARS2HARS2IARS2LARS2MARS2NARS2PARS2RARS2SARS2TARS2VARS2WARS2YARS2Non-AARS, MSC-resident proteinsAIMP1AIMP2AIMP3
Genes (38): AARS2, VARS2, FARSA, DARS1, CARS1, SARS2, VARS1, NARS1, EEF1E1, PARS2, EPRS1, FARS2, AARS1, MARS1, RARS1, FARSB, LARS1, YARS2, CARS2, RARS2, NARS2, DARS2, TARS2, MARS2, IARS2, YARS1, WARS2, SARS1, IARS1, LARS2, AIMP2, AIMP1, TARS1, EARS2, HARS1, QARS1, HARS2, WARS1
